Paper: PMC9700865
Gene lists read by software from the paper's tables and supplementary files (Rummagene). Names were converted to human gene symbols, whatever the organism studied; row order is not kept.

Column: 41467_2022_34747_MOESM4_ESM.xlsx-Fig_4-Unnamed_0
Genes (31): ACAD8, PRKAA1, ACAA2, ACAA1, ALDH7A1, ACADM, ECHS1, ALDH6A1, ALDH3A2, ACADS, HIBADH, BCKDHA, ACADSB, DLD, HMGCL, ALDH2, HADH, HSD17B10, EHHADH, MCCC1, BCKDHB, AUH, HIBCH, PRKAA2, HMGCS2, ABAT, ALDH9A1, HADHB, IVD, DBT, MCCC2

Column: 41467_2022_34747_MOESM4_ESM.xlsx-Fig_S4-Unnamed_0
Genes (38): ALDH6A1, MCCC2, BCAT1, ALDH1B1, DBT, ACAA2, ACADS, HSD17B10, HIBCH, ALDH9A1, ALDH3A2, HMGCL, ACADM, ABAT, MCEE, PROX1, ALDH2, AOX1, HADH, HADHB, DLD, EHHADH, ECHS1, ALDH7A1, HIBADH, AUH, MCCC1, PCCB, ACAA1, IVD, ACAD8, BCKDHB, HMGCS2, BCKDHA, PCCA, MMUT, BCAT2, ACADSB

Column: 41467_2022_34747_MOESM4_ESM.xlsx-Fig_S5-Unnamed_0
Genes (11): ACAA2, ABAT, ACADSB, ACADM, BCAT1, HADH, ALDH7A1, HMGCS2, ACAA1, EHHADH, BCKDHB
